Paper: PMC11203704
Gene lists read by software from the paper's tables and supplementary files (Rummagene). Names were converted to human gene symbols, whatever the organism studied; row order is not kept.

Column: ijms-25-06565.nxml-Table_1-Unnamed_0
Genes (7): TPCN2, MCOLN1, MCOLN3, MFSD8, TMEM175, MCOLN2, TPCN1
